Gene lists read by software from the paper's tables and supplementary files (Rummagene). Names were converted to human gene symbols, whatever the organism studied; row order is not kept.

Genes (11): E2F8, EBF1, EGR3, ESRRB, IRF4, MYB, MYBL2, TBX5, TFDP1, TOX, ZBTB32
Column: QUB2-13-e97-s001.docx-0-TF_name

Paper: PMC12806122
